Paper: PMC2956757
Source: Rummagene, which extracts columns of genes from supplementary tables. Genes are given as human symbols even where the study used another organism, and not in the table's order.

Column: v1.xml-Table_1-Gene
Genes (15): CR1, CLEC16A, MUC21, DTWD2, SSB, PICALM, MS4A4E, BIN1, DAB1, SEMA3D, KCNU1, CLU, CNTN5, ARID1B, MS4A6A

Column: v1.xml-Table_4-Gene
Genes (5): BIN1, CNTN5, CLU, CR1, PICALM

Column: v1.xml-Table_5-Gene
Genes (6): CLU, CNTN5, PICALM, CR1, BIN1, APOE
